Paper: PMC5728664
Source: Rummagene, which extracts columns of genes from supplementary tables. Genes are given as human symbols even where the study used another organism, and not in the table's order.

Column: v1.xml-Table_1-Top_Reported_Gene
Genes (6): FTO, HFE, JAZF1, KCNQ1, SH2B3, SLC17A1
